Paper: PMC10305740 (part 1 of 3)
Source: Rummagene, which extracts columns of genes from supplementary tables. Genes are given as human symbols even where the study used another organism, and not in the table's order.

Column: pwac061_suppl_supplementary_table_s1.xlsx-Monkey_snRNA-seq-Unnamed_2
Caption: changes in NHP skeletal muscle, we performed genome-wide RNA sequencing analysis (Fig. 1I and **Table S1**)  Click here for additional data file
Genes (932): AACS, AAK1, AASS, ABCA1, ABCC4, ABCC5, ABCC9, ABHD15, ABHD18, ABLIM1, ABLIM2, ABLIM3, ABR, ABRA, ABTB2, ACADM, ACER2, ACSL3, ACSS3, ACTA1, ACTA2, ACTB, ACTG1, ACTN2, ACTN3, ACTN4, ACVR1, ADAMTS12, ADAMTS19, ADAMTS2, ADAMTS20, ADAMTS6, ADARB2, ADCY2, ADGRD1, ADGRF4, ADGRF5, ADGRL3, AFDN, AGBL1, AHCTF1, AHCYL1, AHI1, AKAP12, AKT3, ALDH1L1, ALDH3A2, ALDH6A1, ALPK2, ALPK3, AMPD1, AMPH, AMT, ANKRD1, ANKRD10, ANKRD2, ANKRD28, ANKRD33B, ANKS1B, ANO4, ANO6, ANTXR1, AOPEP, AOX1, APCDD1, APOBEC2, ARFGAP2, ARHGAP10, ARHGAP15, ARHGAP24, ARHGAP26, ARHGAP42, ARHGAP6, ARHGEF26, ARHGEF28, ARHGEF3, ARID5B, ARL15, ARL6IP5, ARMC8, ARPP19, ARPP21, ARRDC3, ASB18, ASB2, ASB5, ASPN, ASTN2, ATOSA, ATP13A3, ATP13A4, ATP1A4, ATP1B1, ATP2A1, ATP2A2, ATP2B1, ATP2C1, ATXN2, B4GALT5, BCKDHB, BCL6, BDNF, BHLHE40, BICD1, BMP2K, BMP6, BMPR1B, BNC2, BOC, BTG2, BTNL9, C1orf21, CACNA1S, CACNA2D1, CACNA2D3, CACNB2, CADM2, CAMK2A, CAMK2D, CAMSAP2, CAP2, CASP6, CASQ1, CASQ2, CAST, CCDC197, CCDC60, CCN1, CD302, CD36, CDH13, CDON, CELF2, CEP128, CEP85L, CHKA, CHRNB1, CKM, CKMT2, CLASP2, CLCN5, CLDN1, CLIC5, CLMN, CLSTN2, CLTCL1, CMYA5, CNNM1, CNOT1, CNOT2, CNTN4, CNTRL, COBLL1, COL21A1, COL25A1, COL26A1, COL4A1, COL4A2, COL4A3, COL6A6, COPS7B, COQ8A, CORO6, CPA4, CPEB3, CPED1, CPM, CREB3L2, CRTAC1, CRYAB, CRYL1, CSMD1, CSRP3, CTBP2, CTIF, CTSD, CUX1, CYB5R1, CYLD, DAB2, DAB2IP, DAG1, DCAF6, DCBLD2, DCC, DCLK1, DCN, DDC, DDI2, DDIT4, DDIT4L, DENND3, DEPTOR, DES, DGKD, DGKG, DGKH, DISC1, DIXDC1, DLC1, DLEU7, DLG2, DLG5, DLGAP2, DMD, DNAJB4, DNAJC2, DNMT3A, DOCK3, DOCK4, DOCK5, DOCK8, DOCK9, DOK7, DPF3, DPP6, DPYSL3, DSCAM, DTNA, DUSP1, DUSP16, DUSP29, DUXA, DYNC1I1, DYSF, EBF2, ECHDC3, EEF1AKMT1, EEF1D, EEPD1, EFNA5, EFR3A, EGF, EGFR, EGLN1, EHD2, EHHADH, EIF4E2, ELAPOR2, ELF1, ELL, ELMO1, EML1, EML4, ENAH, ENO3, ENPP1, ENTREP1, EPB41L5, EPHA3, ERBB4, ERN1, ERO1B, ERRFI1, ESCO1, ESR1, ESRRG, ETFA, ETFDH, EYA1, EYA2, EYA4, F13A1, F8, FAAH2, FAM13A, FAM78B, FANCC, FAP, FASTKD1, FAT4, FBN1, FBP2, FBXL4, FBXO32, FBXO40, FBXO42, FER, FGF13, FGFR1, FHIT, FHL1, FHL2, FHL3, FHOD3, FIGN, FILIP1, FILIP1L, FKBP5, FLNB, FLVCR2, FMN1, FMO2, FMO3, FN1, FNBP1, FNBP1L, FNDC3A, FNDC3B, FNIP2, FOXN3, FOXO1, FOXO3, FRAS1, FREM1, FREM2, FRMD3, FRMD4A, FRY, FSD2, FSTL4, GAB2, GABRE, GABRG3, GALNT18, GALNT2, GALNTL6, GARNL3, GARRE1, GAS7, GFOD1, GFPT2, GHR, GK, GLRA2, GLUL, GMDS, GNAL, GNG7, GOLT1A, GOT1, GPATCH8, GPC3, GPC5, GPC6, GPCPD1, GPD1L, GPD2, GPM6B, GPR157, GPSM2, GRAMD1B, GREB1L, GRIN2A, GRK5, GRM8, GSDME, GSN, GUCY1A2, HACD1, HCN1, HDAC4, HDAC9, HECW1, HERPUD1, HES1, HIF3A, HIP1, HIPK2, HMCN1, HOMER1, HPGDS, HS3ST4, HSD17B4, HSDL2, HSPB1, HSPG2, ICA1, IGF1, IGF2R, IGFBP3, IGFBP5, IGFBP7, IL12RB2, IL15RA, IL16, INPP4B, INTS3, INTS6, INVS, IP6K2, IRS2, ITGA1, ITGA6, ITGA7, ITGA8, ITGB4, ITGB6, ITGBL1, ITIH4, ITM2B, ITPR2, IVD, JAG1, JARID2, JPH1, KANK4, KAT2B, KAT6B, KAZN, KCNAB1, KCND3, KCNIP4, KCNMA1, KCNN3, KCNQ1, KCNQ5, KCTD8, KDM5B, KIAA1217, KIF13A, KIF1B, KLF12, KLF6, KLHL24, KLHL29, KLHL31, KLHL40, KPNA4, KTN1, LAMA2, LAMA4, LAMB1, LARGE1, LDB3, LDLRAD3, LDLRAD4, LGI1, LGR5, LHFPL6, LIMCH1, LIN52, LMCD1, LMOD3, LPCAT3, LPIN1, LPL, LPP, LRP1, LRRC2, LRRFIP1, LRRFIP2, LTBP1, LVRN, MACROD1, MAGI2, MALRD1, MAMDC2, MAML2, MAP2K6, MAP3K20, MAP3K5, MAPK1, MAPRE2, MAST4, MATN2, MB, MBNL1, MCC, MCF2L, MCF2L2, MCTP1, MDM2, MECOM, MED13L, MEF2A, MEF2C, MEOX2, MFAP5, MGAT4A, MGST3, MITF, MLIP, MLLT3, MLXIP, MN1, MOSMO, MPP3, MPP7, MSH2, MT1X, MTSS1, MTUS1, MUSK, MYBPC1, MYBPC2, MYH1, MYH2, MYH7, MYH7B, MYH9, MYL1, MYL12A, MYL2, MYLK2, MYLK3, MYO10, MYO18A, MYO18B, MYO1B, MYO1D, MYO1E, MYOM1, MYOM2, MYOM3, MYOT, MYOZ3, MYPN, NALCN, NAMPT, NBEAL1, NCAM1, NCAM2, NCEH1, NCKAP5, NCOA1, NCOA3, NCOR1, NDRG2, NDST4, NDUFA8, NDUFV3, NEB, NEBL, NECAB1, NEGR1, NEK10, NEO1, NET1, NEXN, NFIA, NFIB, NFIX, NGFR, NHS, NHSL1, NINL, NIPSNAP2, NKAIN2, NME9, NNMT, NNT, NOL4L, NOS1, NOX4, NOX5, NPAS2, NPAS3, NR2F2, NR3C1, NR3C2, NR4A1, NRAP, NRDC, NRP1, NRXN1, NRXN2, NSD1, NT5C2, NTM, NTN1, NTN4, NTRK3, NUDT3, NUDT4, NUDT5, NXN, OBSCN, OGFRL1, OLFML2B, OOEP, OPCML, OPHN1, OSBP2, OSBPL11, OSBPL9, OXCT1, P3H2, PACRG, PADI2, PAGE5, PALLD, PALM2AKAP2, PANK1, PARD3, PARM1, PBX1, PCCA, PCOLCE2, PCSK5, PDE10A, PDE3A, PDE4A, PDE4B, PDE4D, PDE6D, PDE7B, PDK4, PDLIM3, PDLIM5, PDLIM7, PDZD2, PDZRN3, PEBP4, PER1, PEX5L, PFKFB3, PGM1, PGM5, PHACTR1, PHKA1, PHTF1, PHTF2, PID1, PIEZO2, PIGA, PIK3R1, PIK3R3, PITPNC1, PKD2L2, PKNOX2, PLA2G12A, PLA2R1, PLCB1, PLCB4, PLCD4, PLCXD3, PLD5, PLEKHH2, PLIN5, PLPPR5, PLXDC2, PM20D2, POPDC2, POR, PPARA, PPARGC1B, PPDPFL, PPIB, PPM1B, PPM1L, PPP1R12B, PPP1R14A, PPP1R27, PPP2CA, PPP2R2B, PPP3CA, PREX2, PRICKLE1, PRIM2, PRKAG2, PRKAG3, PRKCE, PRKCH, PRKG1, PROS1, PROX1, PRR16, PRRX1, PRUNE2, PSAP, PSD3, PSMA1, PSME4, PTEN, PTGIS, PTPN13, PTPN3, PTPN4, PTPRG, PTPRM, PXN, PYGM, PYROXD2, QRICH2, RABGAP1L, RALGPS2, RAPGEF2, RAPGEF4, RAPGEF5, RASAL2, RBFOX1, RBM20, RBM24, RBMS3, RC3H1, RCAN2, RELCH, RFT1, RFTN1, RGCC, RGS6, RHOBTB1, RILPL1, RIMBP2, RND3, RNF144B, RNF150, RNF217, RNF34, ROBO2, ROCK2, ROR1, RORA, RORC, RPL3L, RRAGD, RSRC2, RSRP1, RTN4, RUNX1, RUNX2, RYR1, RYR3, SCD5, SCN3A, SCN4A, SCN7A, SCP2, SDK1, SEMA3C, SERPINE1, SESN1, SESN3, SETD7, SFXN5, SGCB, SGCZ, SH3BGR, SH3BP5, SH3PXD2A, SH3RF3, SHANK2, SHLD1, SIK2, SIPA1L2, SLAIN2, SLC16A10, SLC16A2, SLC19A2, SLC1A3, SLC22A2, SLC22A23, SLC22A3, SLC24A3, SLC25A37, SLC25A4, SLC25A42, SLC2A1, SLC2A13, SLC2A5, SLC35F3, SLC36A2, SLC37A3, SLC38A2, SLC39A11, SLC43A2, SLC44A1, SLC47A1, SLC4A7, SLC7A2, SLC7A6, SLC7A8, SLC8A1, SLC8A3, SLCO3A1, SLIT2, SLIT3, SMCHD1, SMG1, SMOC2, SMTNL1, SMTNL2, SNTB1, SNX21, SNX25, SORBS1, SORBS2, SORCS2, SOX6, SPAG16, SPIDR, SPINDOC, SPOCK3, SPPL2A, SPRED2, SPTBN1, SRL, SRPK2, SRSF11, SRSF7, SSBP2, SSBP3, ST3GAL5, ST7, STAB1, STARD10, STAU2, STON2, STRN, STRN3, STXBP6, SULF1, SUSD4, SUSD6, SVIL, SYN2, SYNE1, SYNE2, SYNJ2, SYNPO2, SYT11, SYT14, TACC1, TACC2, TANC2, TBC1D1, TBC1D14, TBC1D15, TBC1D16, TBC1D8, TBX15, TCF4, TDRP, TENM2, TENM3, TENM4, TENT2, TFDP2, TGFB2, TGFBR3, THBS4, THRB, THSD4, TJP1, TLCD4, TLE1, TMCC1, TMCC3, TMEFF2, TMEM131, TMEM131L, TMEM143, TMEM182, TMEM245, TMEM38B, TMEM54, TMOD1, TMOD3, TMTC1, TNFRSF19, TNIK, TNNC2, TNNT3, TNPO1, TOM1, TOR1AIP2, TP63, TP73, TPD52L1, TPM2, TPM3, TPRG1, TRDN, TRIM22, TRIM37, TRIM55, TRIM58, TRIM63, TRIM72, TRPS1, TSC22D1, TSC22D3, TSHZ2, TSHZ3, TTC7B, TTLL11, TTN, TULP4, TUT4, TXNDC9, TXNIP, UBAP2, UBE2D1, UBE2D3, UBE2E2, UBE2R2, UCP3, UGP2, USP13, USP2, USP22, USP54, UST, UTRN, VAV3, VEGFA, VMP1, VPS13A, VWA3B, WDFY2, WDR20, XIRP1, XIRP2, XPO4, XYLT1, YBX3, ZBTB16, ZBTB7C, ZC3H12C, ZC3H7A, ZCCHC17, ZCCHC2, ZDHHC14, ZEB1, ZEB2, ZFAND5, ZFHX4, ZFP36L1, ZFP90, ZFPM2, ZHX3, ZMAT4, ZMIZ1, ZMYM4, ZNF211, ZNF385D, ZNF423, ZNF462, ZNF567, ZNF827, ZSWIM6

Column: pwac061_suppl_supplementary_table_s1.xlsx-Monkey_bulk_RNA-seq-Unnamed_1
Caption: changes in NHP skeletal muscle, we performed genome-wide RNA sequencing analysis (Fig. 1I and **Table S1**)  Click here for additional data file
Genes (1371): AASS, ABAT, ABCA6, ABCB9, ABCG4, ABHD16B, ABI3BP, ABLIM3, ACE2, ACER2, ACKR1, ACOT4, ACSL4, ACTN3, ACTR8, ACVR2B, ACYP2, ADAM11, ADAM12, ADAMTS12, ADAMTS16, ADAMTS17, ADAMTS2, ADAMTS3, ADAMTS4, ADAMTS6, ADAMTSL1, ADGRA1, ADGRB3, ADGRF5, ADGRG1, ADGRG6, ADGRV1, ADI1, ADM2, ADPRH, ADSS1, AFTPH, AGAP2, AGBL1, AGER, AGMAT, AGPAT4, AGTR1, AHNAK, AIFM2, AK1, AKAP13, AKIRIN1, AKT3, ALDH1A2, ALDH4A1, ALG2, ALKBH5, ALPK1, AMHR2, AMMECR1, AMPH, ANAPC16, ANGPT1, ANGPTL1, ANK2, ANKRD40, ANLN, ANO3, ANOS1, ANP32E, ANTXR2, APBB3, APIP, APOL5, APP, ARG1, ARHGAP26, ARHGAP32, ARHGAP36, ARHGAP44, ARHGEF26, ARMH4, ARNT2, ARRDC4, ARSB, ART5, ASAP2, ASB12, ASB2, ASPN, ASTN1, ATG4A, ATL2, ATOSA, ATP10A, ATP1A3, ATP2B3, ATP2B4, ATR, AZIN2, B3GALT2, B3GAT2, B4GALT6, BAG2, BAIAP3, BANF1, BANK1, BARD1, BBOF1, BCAN, BCAP31, BCAS2, BCAT1, BCHE, BCL6, BDH1, BEND3, BEST2, BGLAP, BGN, BHLHE40, BHMT2, BICC1, BMAL1, BMERB1, BMP1, BMP5, BMPER, BNIPL, BRINP3, BRMS1L, BTBD6, BTLA, BTNL9, C17orf75, C1QTNF6, C1orf198, C1orf21, C1orf216, C1orf50, C1orf53, C1orf87, C20orf173, C2CD3, C2orf69, C3orf49, C8orf88, CA1, CA2, CA3, CA7, CABP5, CACYBP, CADM2, CADPS, CALCR, CALM2, CAMK2A, CAMK2N1, CAMKK1, CAMKV, CAMTA1, CAPN6, CAPZA2, CASP10, CATSPERG, CAV1, CBL, CBS, CBX2, CCDC13, CCDC136, CCDC146, CCDC197, CCDC60, CCDC80, CCK, CCL8, CCN2, CCN4, CCNA2, CCNB2, CCR2, CCR5, CD109, CD163L1, CD24, CD300LG, CD38, CD40, CD44, CD72, CD93, CDC25B, CDC26, CDC6, CDH22, CDK3, CDKN2B, CDNF, CDON, CDSN, CELF5, CEMIP, CENPF, CENPL, CENPS-CORT, CEP135, CEP164, CEP20, CETP, CFAP119, CFAP74, CFHR5, CGA, CHD3, CHD5, CHDH, CHGA, CHGB, CHKA, CHN2, CHODL, CHRNA9, CHRNB2, CHST9, CILK1, CILP, CIMAP1A, CIPC, CIT, CKAP2L, CLCN4, CLCN5, CLDN2, CLEC5A, CLIC6, CLIP3, CLNK, CLRN2, CLSTN2, CMBL, CMSS1, CMTM4, CNBD2, CNBP, CNNM1, CNTNAP1, CNTRL, COA8, COL11A1, COL11A2, COL12A1, COL13A1, COL14A1, COL15A1, COL1A1, COL1A2, COL2A1, COL3A1, COL4A1, COL4A2, COL4A3, COL5A1, COL5A2, COL5A3, COL6A1, COL6A3, COL6A5, COL6A6, COL7A1, COLEC12, COX7A1, CPEB2, CPLX2, CPM, CPNE6, CPT1A, CPXM1, CPZ, CREB3L1, CREB5, CRISPLD2, CRMP1, CRTAC1, CRYBA2, CRYBG3, CSDE1, CTHRC1, CTLA4, CTSK, CUL5, CUX2, CXCL1, CXCL2, CXCL8, CXCR6, CYFIP2, CYLD, CYP17A1, CYP7B1, CYRIA, DACH1, DAPK1, DBF4, DBF4B, DBNDD1, DBX2, DCAF5, DCAF6, DCHS1, DCLK2, DDIT4, DDIT4L, DDN, DDX60L, DENND2B, DEPDC1, DGKA, DHRS3, DHRS7C, DHX33, DIP2A, DIXDC1, DLK1, DMGDH, DMXL2, DNASE1L3, DNLZ, DNM3, DNMT1, DOCK10, DOCK11, DOCK3, DOCK9, DPCD, DPH3, DPYSL2, DRC1, DRC2, DST, DTWD2, DTX3, DUS4L, DUSP29, DUSP3, DYNC1I1, DYNC2H1, DYTN, E2F6, EBAG9, ECM1, EDIL3, EEF1AKMT1, EEF1AKMT3, EEIG2, EEPD1, EFCAB3, EFHC1, EFNB3, EGFL6, EIF2AK2, EIF2AK3, ELAVL3, ELMO1, ELOVL4, ELSPBP1, EMC9, EME1, ENAM, ENC1, ENDOU, ENG, ENGASE, ENO2, ENO3, ENPP1, ENPP2, ENTPD7, EPAS1, EPDR1, EPHA1, EPHB1, EPHB3, EPSTI1, EREG, ERFE, ERMN, ERN1, ERRFI1, ESCO1, ESPL1, ETNK1, ETS1, EXPH5, EZH2, EZR, F11R, F2R, F2RL2, F3, F8, FAAH2, FAM117B, FAM135B, FAM13A, FAM171A1, FAM20A, FAM217B, FAM229B, FAM53B, FAM89A, FAM91A1, FANCG, FANCI, FAP, FASTKD3, FAT1, FAT3, FAXDC2, FBLN5, FBLN7, FBN1, FBN3, FBXL13, FBXL17, FBXO15, FBXO27, FBXW11, FBXW4, FCHSD1, FCRL5, FCRL6, FER1L5, FGD1, FGFR1, FGGY, FHL3, FKBP9, FKBPL, FLACC1, FLT1, FLT3, FMNL3, FMO2, FN1, FNBP1L, FNDC1, FOXD1, FOXM1, FOXO3, FRAS1, FREM1, FRMD3, FRMD4A, FRMD6, FRY, FRZB, FSTL4, FUCA2, FYB2, G0S2, GAB1, GAB2, GAB3, GABRA1, GAD1, GAD2, GADD45A, GALNT14, GALNT5, GAMT, GAP43, GARNL3, GASK1B, GATM, GBA1, GCK, GCNT4, GDF11, GDPD1, GFRA1, GFY, GHR, GIMD1, GJB2, GJC1, GLCCI1, GLI3, GLUL, GLYCTK, GMNN, GNAO1, GNAT2, GNB3, GNG2, GPC3, GPD1, GPIHBP1, GPNMB, GPR137C, GPR162, GPX7, GRAMD2B, GRAP2, GREB1L, GRIA1, GRIA3, GRIK5, GRIN2A, GRIP2, GRM3, GSDME, GSKIP, GSTO1, GTF2A1L, GXYLT2, GZMB, H2BC18, H2BC5, H6PD, HAPLN3, HAVCR2, HCN1, HDAC4, HECTD2, HECW2, HERC6, HHIP, HIP1, HK2, HLA-DOA, HMCN1, HMGCLL1, HMGCR, HOXA11, HOXA7, HOXA9, HOXD4, HOXD9, HPCA, HPCAL4, HRAS, HS3ST2, HS6ST2, HSD17B7, HSPA8, HTR7, HTRA1, HUS1, HYPK, ICMT, IDNK, IFI27, IFI44, IFIT3, IGDCC4, IGF1, IGF2R, IGFBP3, IGSF1, IGSF10, IGSF3, IGSF9, IL10, IL12RB2, IL15, IL16, IL17RD, IL18R1, IL1B, IL1RN, IL20RA, IL33R, IL5, IL6, INA, INPP5A, INPP5J, INSR, INTS15, IQGAP1, IQGAP3, IQSEC3, IRAK4, IRF2BPL, IRF4, ISCU, ISM1, ITGA1, ITGA10, ITGA11, ITGA5, ITGA8, ITGAX, ITGBL1, ITIH4, ITIH5, ITIH6, ITM2A, ITPKB, ITPRIPL1, JADE1, JCAD, JCHAIN, JPH1, JPH2, JUNB, KALRN, KATNIP, KCNB1, KCNC2, KCND1, KCND3, KCNIP2, KCNJ14, KCNJ15, KCNK3, KCNMB4, KCNN2, KCNQ3, KCNS1, KCTD7, KCTD8, KERA, KIAA1217, KIAA2012, KIDINS220, KIF11, KIF20B, KIF23, KIF4A, KIF5C, KIRREL1, KIRREL3, KLF8, KLHDC8A, KLHL14, KLHL23, KLHL33, KLK1, KLKB1, KMT5A, KPNA4, KRT10, KRT5, KSR1, LACTB2, LAMA2, LAMA4, LAMB1, LAMB2, LAMC1, LBP, LDHAL6A, LEO1, LEP, LGALS3BP, LGALSL, LHFPL2, LHX2, LIMA1, LIMCH1, LIPT2, LMAN2L, LMOD2, LMOD3, LOX, LOXL2, LPAR1, LRIF1, LRP4, LRP8, LRRC14B, LRRC17, LRRC30, LRRC36, LRRC39, LRRC46, LRRC4B, LRRC4C, LRRC8A, LRRC8C, LRRTM4, LSM10, LSM12, LSMEM1, LTBP1, LUM, LUZP2, LYPD5, LYRM1, LYSMD2, MAB21L1, MACF1, MAGEL2, MALRD1, MAML2, MAML3, MAN2A1, MANEAL, MAP1B, MAP3K5, MAP6D1, MAP7, MAPK10, MASP1, MB, MCC, MCM10, MDGA1, MDN1, MED7, MEGF10, MEIS3, MELK, MEST, METTL21C, MEX3B, MGAT5, MGST1, MIIP, MINDY4, MIS18BP1, MKI67, MKX, MLC1, MLH1, MME, MMP14, MMP15, MMP16, MMP2, MN1, MOBP, MOG, MOK, MOV10, MOV10L1, MPHOSPH6, MPP3, MPZL1, MRC2, MRFAP1L1, MROH9, MRPL14, MRPL54, MRPS27, MRTFB, MS4A1, MS4A7, MS4A8, MSANTD1, MSH3, MSRB2, MSTN, MT-CO1, MT-CO3, MT-ND5, MTHFD2, MTMR2, MTX3, MUC13, MUC6, MX1, MX2, MXRA5, MYBL2, MYBPC2, MYBPH, MYCL, MYF5, MYH3, MYL11, MYO10, MYO16, MYO19, MYO1B, MYO1E, MYOD1, MYOZ1, NAALAD2, NAALADL2, NACAD, NCAM1, NCAM2, NCAN, NCAPG, NCAPH, NCEH1, NCKAP5, NCOA3, NDC80, NDRG3, NDRG4, NEFH, NEFL, NEMP1, NENF, NETO2, NFAT5, NFATC2, NFIL3, NHSL2, NID1, NID2, NIT1, NLGN2, NME4, NMNAT2, NOTCH2, NOTCH4, NOVA1, NOX3, NPAS2, NPFF, NPFFR2, NPTX1, NPY2R, NR4A2, NR4A3, NRAS, NREP, NRG4, NRK, NRSN1, NRXN1, NSG2, NT5DC2, NUP62CL, NXPH3, OAS2, OAS3, OAZ3, OGDHL, OLFM2, OLFML2B, OPALIN, OPHN1, OPN3, ORAI2, ORC6, OSBPL3, P2RX4, P4HA3, PABPC5, PACSIN1, PAIP2B, PAK5, PALM2AKAP2, PALMD, PAMR1, PAPOLG, PAPPA, PARK7, PARP12, PARP14, PARP15, PARP9, PBK, PBLD, PBX3, PCDH19, PCNX2, PCYOX1L, PDE10A, PDE2A, PDE7B, PDGFRA, PDGFRB, PDK4, PDLIM2, PDZRN3, PECAM1, PEG3, PELI2, PEMT, PER3, PF4, PFN4, PGAP1, PGK1, PGPEP1L, PHACTR1, PHACTR3, PHEX, PHF19, PHYHIP, PI15, PIANP, PIEZO2, PIGA, PIK3R1, PIK3R3, PIM1, PIP4K2B, PIP5K1B, PITPNM2, PIWIL2, PKDCC, PLAC8L1, PLAGL1, PLCG2, PLEKHA5, PLEKHH3, PLIN5, PLOD2, PLPPR4, PLPPR5, PLSCR4, PLXDC2, PLXNC1, PMEL, PMFBP1, PMM1, PNCK, POLE4, POLQ, POLR3G, PON3, POPDC2, POPDC3, POSTN, POU1F1, POU2F1, PPDPFL, PPIL4, PPL, PPM1A, PPM1J, PPM1L, PPP1R14C, PPP1R3B, PPP1R3C, PPP2R2C, PPP3CB, PRDM11, PREX1, PREX2, PRICKLE2, PRKAB2, PRKAG2, PRKCG, PRKCH, PRKCZ, PRKG1, PRKX, PRR14L, PRR16, PRR3, PRR32, PRRT3, PRSS33, PRSS35, PRUNE2, PSD3, PSMA7, PSMB5, PSMD8, PTBP3, PTCD2, PTCHD1, PTER, PTGFRN, PTK7, PTN, PTP4A2, PTPN13, PTPN9, PTPRB, PTPRD, PTPRG, PTPRN, PTPRN2, PTPRT, PVALB, PVALEF, PXDN, PXDNL, PXYLP1, PYGO2, PYHIN1, QPCT, QSOX1, RAB11FIP1, RAB11FIP4, RAB15, RAB5IF, RAD9A, RALGPS2, RASSF5, RAVER1, RBM46, RDH13, RECK, REELD1, REEP1, RELL2, REPS2, RET, REV3L, REXO4, RFLNB, RFTN1, RFTN2, RFX5, RGS4, RGS9, RHBDL3, RHEX, RHOJ, RHOU, RIBC1, RIMOC1, RITA1, RNF128, RNF141, RNF144A, RNF169, RNF207, RNF213, RNF24, RNLS, ROBO1, ROBO2, RORC, RPS26, RRAGD, RREB1, RRM2B, RSPH3, RSPO2, RTKN, RTP3, RTTN, RUNDC3A, RUNX1T1, RXRG, RYR2, SALL4, SAMD14, SAMHD1, SASH1, SC5D, SCG5, SCGB1D4, SCML2, SCML4, SCN7A, SCNN1D, SCPEP1, SCUBE2, SDC3, SDHAF3, SDK1, SEC14L2, SEC24D, SEC31B, SECISBP2, SEL1L3, SELE, SELENOW, SEMA4D, SEMA6A, SEMA6B, SERINC4, SERINC5, SERPINB9, SERPINE1, SESN1, SESN3, SETD3, SETD7, SEZ6L2, SGPL1, SGSM1, SH2D5, SH3BP4, SHANK1, SHCBP1L, SHD, SHF, SHISA2, SHROOM4, SIMC1, SIPA1L2, SIRAL1, SIX1, SLC13A3, SLC13A4, SLC15A3, SLC16A10, SLC16A4, SLC17A7, SLC1A2, SLC23A2, SLC25A25, SLC25A27, SLC25A29, SLC25A33, SLC25A35, SLC2A10, SLC2A12, SLC30A2, SLC36A1, SLC36A4, SLC37A1, SLC38A2, SLC39A14, SLC44A1, SLC4A10, SLC4A7, SLC5A3, SLC6A1, SLC7A5, SLC7A6, SLC7A7, SLC7A8, SLC8A3, SLCO2B1, SLFN5, SLPI, SMCO1, SMDT1, SMIM30, SMKR1, SMPD3, SNAI2, SNAP25, SNAP91, SNAPIN, SNCB, SOCS3, SORL1, SP7, SPARC, SPECC1, SPIDR, SPIRE1, SPOCK3, SPON1, SPP1, SPR, SPTAN1, SRC, SRGAP1, SRPX, SSC5D, SSH2, SSPN, ST18, STAB2, STAC2, STAP2, STARD5, STARD9, STAT2, STAT4, STEAP2, STK35, STMN4, STOM, STOX2, STRN, STS, STX1B, SULT1C4, SULT4A1, SURF2, SUSD1, SUSD4, SUV39H2, SVEP1, SVIP, SVOP, SYK, SYNGAP1, SYP, SYT17, SYT4, SYTL4, TAB2, TACC1, TAGLN3, TANC2, TBC1D1, TBC1D2B, TBX4, TCAF1, TCF23, TCIM, TCP11L2, TDRKH, TECTA, TENM1, TET2, TET3, TEX15, TEX2, TEX9, TFEC, TG, THAP3, THBS2, THBS3, THBS4, THSD4, THY1, TK1, TK2, TLCD3B, TMC4, TMCC2, TMED4, TMEFF2, TMEM107, TMEM108, TMEM11, TMEM120A, TMEM130, TMEM218, TMEM253, TMEM255A, TMEM266, TMEM42, TMEM43, TMEM45A, TMEM45B, TMEM54, TMEM59L, TMEM86A, TMPRSS2, TMTC4, TNC, TNFAIP3, TNFAIP6, TNMD, TNN, TNNC2, TNNI2, TOP2A, TOP6BL, TPCN2, TPRG1, TPST1, TRAF1, TRAF3IP2, TRANK1, TRAPPC12, TRARG1, TRIM14, TRIM22, TRIM66, TRMT10A, TRMT13, TRO, TRPC3, TRPM8, TRRAP, TSEN15, TSHZ2, TSHZ3, TSPAN15, TSPAN17, TTC21A, TTC24, TTC33, TTN, TUB, TUBA3E, TUBA8, TUBB1, TUBD1, TULP3, TUSC2, TXNL4A, TXNRD3, TYRO3, TYW5, UBE2E3, UBE2F, UBFD1, UBXN1, UBXN2A, UBXN7, UBXN8, UCHL1, UGCG, UGT3A1, UNC13C, UNG, UPF3B, USF2, USP27X, USPL1, UST, VANGL2, VASH1, VAT1L, VCAN, VGLL4, VILL, VSIR, VSNL1, VWA5B1, VWF, WDFY2, WDFY4, WDHD1, WDR19, WDR35, WDR47, WEE1, WIPF1, WNT3, WNT8B, WWP1, WWTR1, XCR1, XK, XPA, XPNPEP2, XYLT1, ZAP70, ZBTB14, ZBTB18, ZBTB20, ZBTB34, ZC3HAV1L, ZDHHC22, ZFTRAF1, ZMAT3, ZMAT4, ZMYM1, ZMYND12, ZNF100, ZNF112, ZNF215, ZNF274, ZNF277, ZNF32, ZNF324B, ZNF365, ZNF366, ZNF367, ZNF385D, ZNF420, ZNF423, ZNF460, ZNF461, ZNF468, ZNF470, ZNF485, ZNF493, ZNF582, ZNF583, ZNF586, ZNF609, ZNF614, ZNF662, ZNF670, ZNF671, ZNF695, ZNF697, ZNF703, ZNF704, ZNF711, ZNF816, ZNF839, ZNF844, ZNF880, ZPBP, ZSCAN23, ZSWIM6

Column: pwac061_suppl_supplementary_table_s1.xlsx-FOXO3-knockout_bulk_RNA-seq-Differentially_expressed_genes_identified_in_bulk_RNA-seq_of_FOXO3-_-_vs_FOXO3_hMyotubes
Caption: changes in NHP skeletal muscle, we performed genome-wide RNA sequencing analysis (Fig. 1I and **Table S1**)  Click here for additional data file
Genes (487): A2M, ABCA1, ABCC9, ABI3BP, ABTB2, ACTA2, ACTG2, ADA2, ADAMTSL2, ADM, ADRA1D, ADRA2A, AEN, AGT, AHI1, AIRE, AK1, ALAD, ALPK3, ALPL, AMD1, AMPD3, ANGPTL7, ANXA4, APC2, APLN, APOBEC3C, ARAP1, ARHGAP11A, ARHGEF4, ARID5A, ARL4D, ARPC1B, ARRDC4, ARVCF, ASB5, ASF1B, ASNS, ATAD2, ATP1A3, ATP6AP2, ATP6V1F, BACH2, BAIAP3, BAX, BCAS1, BLOC1S2, BMF, BUB1, BUB1B, CACNG1, CACNG8, CALHM2, CAMK2N1, CAMKK1, CAVIN3, CBR1, CCDC184, CCDC85C, CCL2, CCL20, CCNA2, CCNB1, CCNB2, CD36, CDC6, CDCA4, CDCA7, CDH2, CDH6, CDK1, CDKN1A, CDKN1C, CDPF1, CENPE, CENPF, CENPK, CEP55, CHST11, CHTF18, CLDN5, CLEC11A, CLNS1A, CLTB, CMBL, COL10A1, COL12A1, COL18A1, COL22A1, COL2A1, COL7A1, COL8A2, CORO7, CPNE5, CPXM1, CRABP2, CSRP1, CTHRC1, CUX2, CXCR4, CYB561, CYFIP2, CYGB, CYP46A1, CYTIP, DAB2IP, DACT1, DAPK2, DCUN1D2, DDB2, DECR1, DES, DGKA, DHRS3, DLG5, DLK1, DNAJC15, DOK5, DPP7, DRAM1, DRD4, DUSP26, E2F3, EBF3, ECHDC2, EFCC1, EGR3, ELFN2, ELMO1, EMC10, ENGASE, EPDR1, EPHB6, EPS8L1, EPS8L2, ERN1, ESPNL, ETS2, FADD, FAM107B, FAM110B, FAM111B, FAM222A, FAM9C, FANCI, FANCM, FAS, FBLN2, FDXR, FEZ1, FGFR3, FGL2, FHOD3, FOSB, FOXO3, FOXP4, FZD7, GADD45G, GAL3ST4, GALNT17, GAREM2, GAS2L3, GATA2, GDF15, GFRA1, GLIS3, GNB4, GOPC, GPR157, GPR85, GPRASP2, GPRC5A, GRAMD1B, GREM2, GSG1, GTSE1, H1-2, H2AC6, H4C8, HBEGF, HENMT1, HEY1, HHIP, HIGD2A, HRH3, HS3ST3B1, HSD11B1, HSF2BP, HSPA1A, HSPB3, HTRA3, IAH1, ICOSLG, IFI27L2, IGFBP4, IGSF1, IGSF22, IL11, IL32, INO80C, INPP5D, IPO7, IQCN, IQGAP3, IRAK1, IRAK4, IRF7, IRX3, ITGB1BP2, ITPK1, ITPR2, ITPRIP, JCHAIN, JDP2, JOSD2, KCNC3, KCNF1, KCNJ5, KIAA0513, KIAA1217, KIF11, KIF1A, KIF21A, KIF22, KLHL20, KLHL4, KNL1, KRT19, KRT31, KRT33B, KRT34, KRT8, LAMA4, LAMC2, LCN9, LCNL1, LGALS9, LGI4, LIMCH1, LMNB1, LMTK1, LONRF2, LPCAT1, LRRC20, LRRC45, LRRN4CL, LRTM1, LUM, MAB21L2, MAF, MAGEH1, MARCHF1, MAZ, MCM7, MCM8, MCTP1, MDM2, MEGF6, MEIS3, MFAP5, MIEN1, MIS18BP1, MKI67, MRI1, MRPL50, MTRF1L, MXRA8, MYBL2, MYBPC2, MYH7, MYH8, MYL1, MYLK4, MYO18B, MYO5A, NANOS1, NAP1L3, NCAPD3, NCAPG, NCAPH, NEIL1, NEK9, NETO1, NFATC1, NLRP2, NMRK2, NOD1, NPNT, NPTXR, NRN1, NSG1, NTN1, NUDT11, NUP37, OAS3, OTOF, PAK5, PALM3, PAMR1, PARD6G, PAX3, PCDH18, PCDHGA10, PCDHGB4, PCDHGB7, PCK2, PCNA, PDE7B, PDXP, PEX39, PGBD5, PHLDB2, PHPT1, PIK3IP1, PIK3R1, PITPNB, PITX3, PKP2, PLAC8, PLCH2, PLEKHD1, PLEKHG4B, PLK1, PLXNC1, POSTN, PPARGC1A, PPP1R3A, PPP1R3C, PRICKLE1, PRKCQ, PRKX, PROB1, PRR13, PRSS12, PRSS56, PSMD5, PTCHD4, PTGDS, PTGIS, PTGR1, PTGS2, PUS7L, PWWP3B, PXYLP1, PYCR1, PYGM, QPRT, RAB11FIP4, RAB26, RACGAP1, RAET1E, RAP2B, RASA4, RASD1, RASL10A, RBM20, RFLNB, RFWD3, RFX8, RGS16, RIMS4, RMDN2, RNF207, RPS27L, RRM2, RRM2B, S100A10, S100A4, SAC3D1, SAT1, SBF2, SCARA3, SCD5, SCG2, SCT, SCUBE2, SCUBE3, SDK2, SELENOW, SEMA7A, SERPINB9, SESN1, SESN2, SH3BGR, SH3PXD2A, SHANK1, SHCBP1, SHROOM2, SIK2, SIX2, SKA1, SLC1A3, SLC22A15, SLC22A23, SLC22A31, SLC25A29, SLC36A1, SLC44A3, SLC9D1, SLIT2, SLX9, SMC4, SMIM32, SOX8, SPATA18, SPIB, SPMIP1, SPOCK2, SPRY1, SPTB, SPTBN2, SRMS, ST3GAL2, ST8SIA2, STMN2, STRA6, STRIP2, SULF2, SUN2, SYN1, TAGLN3, TBC1D10A, TBX1, TBX3, TCEA3, TCF19, TCTA, TEKTIP1, TENM2, TEX10, TEX14, TFAP2E, TFPI, TFPI2, TGFB3, THSD4, TIGAR, TIMP3, TINAGL1, TLL2, TMBIM4, TMEM184A, TMEM198, TMEM201, TMEM218, TMEM229B, TMEM72, TMEM88, TMT1A, TOP2A, TPPP3, TPX2, TRIAP1, TRIB3, TRIM22, TSPAN11, TSPAN18, TSPAN33, TTC28, TTYH2, TUBA1A, TYMS, UBE2C, UNC5A, UQCC5, USP9X, VAMP5, VASH1, VAV2, VGLL2, WNT4, WNT5A, WSCD1, XIRP2, YPEL3, ZBTB26, ZC3HAV1L, ZFP28, ZNF300, ZNF316, ZNF37A, ZNF506, ZNF568, ZNF585B, ZNF629, ZNF710, ZWINT

Column: pwac061_suppl_supplementary_table_s1.xlsx-FOXO3-knockout_bulk_RNA-seq-Unnamed_1
Caption: changes in NHP skeletal muscle, we performed genome-wide RNA sequencing analysis (Fig. 1I and **Table S1**)  Click here for additional data file
Genes (487): A2M, ABCA1, ABCC9, ABI3BP, ABTB2, ACTA2, ACTG2, ADA2, ADAMTSL2, ADM, ADRA1D, ADRA2A, AEN, AGT, AHI1, AIRE, AK1, ALAD, ALPK3, ALPL, AMD1, AMPD3, ANGPTL7, ANXA4, APC2, APLN, APOBEC3C, ARAP1, ARHGAP11A, ARHGEF4, ARID5A, ARL4D, ARPC1B, ARRDC4, ARVCF, ASB5, ASF1B, ASNS, ATAD2, ATP1A3, ATP6AP2, ATP6V1F, BACH2, BAIAP3, BAX, BCAS1, BLOC1S2, BMF, BUB1, BUB1B, CACNG1, CACNG8, CALHM2, CAMK2N1, CAMKK1, CAVIN3, CBR1, CCDC184, CCDC85C, CCL2, CCL20, CCNA2, CCNB1, CCNB2, CD36, CDC6, CDCA4, CDCA7, CDH2, CDH6, CDK1, CDKN1A, CDKN1C, CDPF1, CENPE, CENPF, CENPK, CEP55, CHST11, CHTF18, CLDN5, CLEC11A, CLNS1A, CLTB, CMBL, COL10A1, COL12A1, COL18A1, COL22A1, COL2A1, COL7A1, COL8A2, CORO7, CPNE5, CPXM1, CRABP2, CSRP1, CTHRC1, CUX2, CXCR4, CYB561, CYFIP2, CYGB, CYP46A1, CYTIP, DAB2IP, DACT1, DAPK2, DCUN1D2, DDB2, DECR1, DES, DGKA, DHRS3, DLG5, DLK1, DNAJC15, DOK5, DPP7, DRAM1, DRD4, DUSP26, E2F3, EBF3, ECHDC2, EFCC1, EGR3, ELFN2, ELMO1, EMC10, ENGASE, EPDR1, EPHB6, EPS8L1, EPS8L2, ERN1, ESPNL, ETS2, FADD, FAM107B, FAM110B, FAM111B, FAM222A, FAM9C, FANCI, FANCM, FAS, FBLN2, FDXR, FEZ1, FGFR3, FGL2, FHOD3, FOSB, FOXO3, FOXP4, FZD7, GADD45G, GAL3ST4, GALNT17, GAREM2, GAS2L3, GATA2, GDF15, GFRA1, GLIS3, GNB4, GOPC, GPR157, GPR85, GPRASP2, GPRC5A, GRAMD1B, GREM2, GSG1, GTSE1, H1-2, H2AC6, H3C6, H4C8, HBEGF, HENMT1, HEY1, HHIP, HIGD2A, HRH3, HS3ST3B1, HSD11B1, HSF2BP, HSPA1A, HSPB3, HTRA3, IAH1, ICOSLG, IFI27L2, IGFBP4, IGSF1, IGSF22, IL11, IL32, INO80C, INPP5D, IPO7, IQCN, IQGAP3, IRAK1, IRAK4, IRF7, IRX3, ITGB1BP2, ITPK1, ITPR2, ITPRIP, JCHAIN, JDP2, JOSD2, KCNC3, KCNF1, KCNJ5, KIAA0513, KIAA1217, KIF11, KIF1A, KIF21A, KIF22, KLHL20, KLHL4, KNL1, KRT19, KRT31, KRT33B, KRT34, KRT8, LAMA4, LAMC2, LCN9, LCNL1, LGALS9, LGI4, LIMCH1, LMNB1, LMTK1, LONRF2, LPCAT1, LRRC20, LRRC45, LRRN4CL, LRTM1, LUM, MAB21L2, MAF, MAGEH1, MAZ, MCM7, MCM8, MCTP1, MDM2, MEGF6, MEIS3, MFAP5, MIEN1, MIS18BP1, MKI67, MRI1, MRPL50, MTRF1L, MXRA8, MYBL2, MYBPC2, MYH7, MYH8, MYL1, MYLK4, MYO18B, MYO5A, NANOS1, NAP1L3, NCAPD3, NCAPG, NCAPH, NEIL1, NEK9, NETO1, NFATC1, NLRP2, NMRK2, NOD1, NPNT, NPTXR, NRN1, NSG1, NTN1, NUDT11, NUP37, OAS3, OTOF, PAK5, PALM3, PAMR1, PARD6G, PAX3, PCDH18, PCDHB16, PCDHGA10, PCDHGB4, PCDHGB7, PCK2, PCNA, PDE7B, PDXP, PEX39, PGBD5, PHLDB2, PHPT1, PIK3IP1, PIK3R1, PITPNB, PITX3, PKP2, PLAC8, PLCH2, PLEKHD1, PLEKHG4B, PLK1, PLXNC1, POSTN, PPARGC1A, PPP1R3A, PPP1R3C, PRICKLE1, PRKCQ, PRKX, PROB1, PRR13, PRSS12, PRSS56, PSMD5, PTCHD4, PTGDS, PTGIS, PTGR1, PTGS2, PUS7L, PWWP3B, PXYLP1, PYCR1, PYGM, QPRT, RAB11FIP4, RAB26, RACGAP1, RAET1E, RAP2B, RASA4, RASD1, RASL10A, RBM20, RFLNB, RFWD3, RFX8, RGS16, RIMS4, RMDN2, RNF207, RPS27L, RRM2, RRM2B, S100A10, S100A4, SAC3D1, SAT1, SBF2, SCARA3, SCD5, SCG2, SCT, SCUBE2, SCUBE3, SDK2, SELENOW, SEMA7A, SERPINB9, SESN1, SESN2, SH3BGR, SH3PXD2A, SHANK1, SHCBP1, SHROOM2, SIK2, SIX2, SKA1, SLC1A3, SLC22A15, SLC22A23, SLC22A31, SLC25A29, SLC36A1, SLC44A3, SLC9D1, SLIT2, SLX9, SMC4, SOX8, SPATA18, SPIB, SPOCK2, SPRY1, SPTB, SPTBN2, SRMS, ST3GAL2, ST8SIA2, STMN2, STRA6, STRIP2, SULF2, SUN2, SYN1, TAGLN3, TBC1D10A, TBX1, TBX3, TCEA3, TCF19, TCTA, TEKTIP1, TENM2, TEX10, TEX14, TFAP2E, TFPI, TFPI2, TGFB3, THSD4, TIGAR, TIMP3, TINAGL1, TLL2, TMBIM4, TMEM184A, TMEM198, TMEM201, TMEM218, TMEM229B, TMEM72, TMEM88, TMT1A, TOP2A, TPPP3, TPX2, TRIAP1, TRIB3, TRIM22, TSPAN11, TSPAN18, TSPAN33, TTC28, TTYH2, TUBA1A, TYMS, UBE2C, UHRF1, UNC5A, UQCC5, USP9X, VAMP5, VASH1, VAV2, VGLL2, WNT4, WNT5A, WSCD1, XIRP2, YPEL3, ZBTB26, ZC3HAV1L, ZFP28, ZNF300, ZNF316, ZNF37A, ZNF506, ZNF568, ZNF585B, ZNF629, ZNF710, ZWINT
